Paper: PMC6858333
Source: Rummagene, which extracts columns of genes from supplementary tables. Genes are given as human symbols even where the study used another organism, and not in the table's order.

Column: 41523_2019_Article_138.nxml--Unnamed_0; 41523_2019_138_MOESM4_ESM.xlsx-Suppl_Data_2-Supplementary_Data_2_changes_between_the_same_window_and_individual_windows_of_the_menstrual_cycle; 41523_2019_138_MOESM5_ESM.xlsx-Suppl_Data_3-Supplementary_Data_3_housekeeper_normalized_log-transformed_gene_expression_data_for_all_samples_n_130_65_pairs
Caption: was based on the set of genes we measured previously in a retrospective cross-sectional study.**1**  Genes selected for measurement and their hormone-dependencyESR1ERBB2ACOX2AGR2ATP6V1B1CELSR2CLIC6CTGFDCNGEMGREB1IGSF1IRS1MSMBMYBNDPPDZK1PDZK1P1PGRPTGS2RUNX1SERPINA3SERPINA5SLC2A3STC2TFF1TFF3TGFB3ZFP36EFHD1FKBP5NFKBIARANKL (TNFSF11)RASSF5SGK3SHROOM3STAT5ATNFSF10AURKACDC20MKI67TOP2AHMMRUBE2CUBE2T
Genes (43): ACOX2, AGR2, ATP6V1B1, AURKA, CCN2, CDC20, CELSR2, CLIC6, DCN, EFHD1, ERBB2, ESR1, FKBP5, GEM, GREB1, HMMR, IGSF1, IRS1, MKI67, MSMB, MYB, NDP, NFKBIA, PDZK1, PGR, PTGS2, RASSF5, RUNX1, SERPINA3, SERPINA5, SGK3, SHROOM3, SLC2A3, STAT5A, STC2, TFF1, TFF3, TGFB3, TNFSF10, TOP2A, UBE2C, UBE2T, ZFP36

Column: 41523_2019_138_MOESM4_ESM.xlsx-Suppl_Data_2-Unnamed_5; 41523_2019_138_MOESM4_ESM.xlsx-Suppl_Data_2-Unnamed_10; 41523_2019_138_MOESM4_ESM.xlsx-Suppl_Data_2-Unnamed_15
Caption: menstrual cycle (but one cycle apart). Five of our 45 selected genes (GEM, NFKB1A, PTGS**2**)  Supplementary Data 2
Genes (38): ACOX2, AGR2, ATP6V1B1, AURKA, CCN2, CDC20, CELSR2, CLIC6, DCN, EFHD1, ERBB2, ESR1, FKBP5, GREB1, HMMR, IGSF1, IRS1, MKI67, MSMB, MYB, NDP, PDZK1, PGR, RASSF5, RUNX1, SERPINA3, SERPINA5, SGK3, SHROOM3, SLC2A3, STC2, TFF1, TFF3, TGFB3, TNFSF10, TOP2A, UBE2C, UBE2T
